Gene lists read by software from the paper's tables and supplementary files (Rummagene). Names were converted to human gene symbols, whatever the organism studied; row order is not kept.

Genes (19): RPS21, RPS16, RPS15, RPS27, RPS26, HTR1E, RPS24, RPS20, RPS13, FAU, RPS29, RPS23, RPS5, RPS25, RPS17, RPS19, RPS28, RPS18, PSMD1
Column: mmc1.docx-3-Search_number

Paper: PMC8820730
